Paper: PMC9849906
Gene lists read by software from the paper's tables and supplementary files (Rummagene). Names were converted to human gene symbols, whatever the organism studied; row order is not kept.

Column: fphar-13-1081978.nxml--Gene
Caption: GAPDH was taken as an internal parameter 2^−ΔΔCT technique was employed for data analysis. **Table 1**  A List of primer sequences used for RT-PCR in the studyTGFβCDH11RUNX2CXCR4FOXP3GAPDH (human)CTSKACP5NFATc1MMP9DCSTAMPGAPDH (mouse)
Genes (8): CDH11 FOXP3 CTSK ACP5 DCSTAMP MMP9 CXCR4 RUNX2
